Source: Rummagene, which extracts columns of genes from supplementary tables. Genes are given as human symbols even where the study used another organism, and not in the table's order.

Genes (10): CCR7, TNFRSF4, TNFRSF9, CD19, IL7R, CD69, CD27, CD4, CD200, CCR6
Column: v1.xml-TABLE_2-AIM_Panel_Marker

Paper: PMC13116470
